Paper: PMC7443968
Source: Rummagene, which extracts columns of genes from supplementary tables. Genes are given as human symbols even where the study used another organism, and not in the table's order.

Column: pnas.1920521117.sd03.xlsx-Sheet1-gene_short_name
Genes (1832): A2M, AAK1, AASS, ABAT, ABCA1, ABCA8, ABCB1, ABCB4, ABCC2, ABCC3, ABCC9, ABCD1, ABCG2, ABHD2, ABHD3, ABI3, ABTB2, ACAP3, ACBD7, ACKR3, ACOX1, ACSL1, ACSL3, ACSL5, ACSS3, ACTG2, ACTR2, ACVR1, ADAM12, ADAM19, ADAM9, ADAMTS10, ADAMTS14, ADAMTS15, ADAMTS16, ADAMTS17, ADAMTS20, ADAMTS3, ADAMTS4, ADAMTS6, ADAMTS9, ADAMTSL1, ADCY9, ADCYAP1R1, ADD2, ADGRE5, ADGRG6, ADGRL1, ADGRL4, ADGRV1, ADM5, ADORA2B, ADPRH, ADRA1B, ADRA2C, AEBP1, AFAP1, AFF3, AFF4, AGAP6, AHDC1, AHNAK, AHNAK2, AHR, AJAP1, AJUBA, AKAP1, AKR7A3, AKR7L, ALCAM, ALDH1A3, ALDH1L2, ALDH7A1, ALDOC, ALK, ALPK1, ALPK2, ALPL, ALX1, ALX4, AMER2, AMIGO2, AMMECR1, AMOTL1, ANK2, ANK3, ANKH, ANKRD1, ANKRD33B, ANKRD36, ANKRD50, ANO2, ANO4, ANO5, ANO8, ANPEP, ANXA1, ANXA11, ANXA2, ANXA4, ANXA5, AP2A2, AP3B2, APBA2, APBB2, APC2, APCDD1L, APELA, APEX1, APH1B, APLN, APLNR, APLP1, APOE, APOL1, APOL6, APOLD1, APPL1, AQP1, AR, ARHGAP1, ARHGAP10, ARHGAP18, ARHGAP23, ARHGAP26, ARHGAP28, ARHGAP29, ARHGAP31, ARHGAP33, ARHGDIA, ARHGDIB, ARHGEF16, ARHGEF28, ARHGEF3, ARID3B, ARK2C, ARL4A, ARL4C, ARL6IP5, ARMCX1, ARMCX2, ARMCX4, ARNT2, ARRB1, ARSD, ARSI, ARSJ, ARTN, ARVCF, ASCL1, ASPH, ASPNAT, ASRGL1, ASS1, ASTN1, ASTN2, ASXL3, ATCAY, ATF6B, ATF7IP2, ATL1, ATOH8, ATP10A, ATP10D, ATP1A1, ATP1A2, ATP1A3, ATP1B1, ATP2B1, ATP2B4, ATP6V0E2, ATP6V1B1, ATXN1, AVPR1A, B2M, B3GALT1, B3GALT2, B4GALNT1, B4GALT1, BACE2, BAG2, BAG3, BAIAP2L1, BAMBI, BCAM, BCHE, BCL11A, BCL11B, BDKRB2, BEGAIN, BEND6, BEX1, BHLHE40, BICDL1, BIK, BLVRB, BMAL2, BMP2, BMP5, BMP8A, BMPR1B, BMPR2, BNC1, BNC2, BOK, BPNT2, BRINP1, BRIP1, BRSK2, BST2, BTBD7, BTN3A2, BTN3A3, C11orf87, C1QL4, C1R, C1S, C1orf115, C1orf226, C21orf58, C2orf72, C9orf72, CA11, CA12, CA2, CA8, CACNA1A, CACNA2D1, CACNG4, CACNG6, CACNG7, CADM1, CALB1, CALHM2, CALHM5, CAMK1D, CAMKV, CAPG, CARD10, CARMIL1, CARMIL3, CASP8, CASZ1, CAV1, CAV2, CAVIN1, CAVIN2, CBARP, CBFA2T2, CBLN1, CBX6, CCDC102B, CCDC14, CCDC150, CCDC177, CCDC184, CCDC186, CCDC3, CCDC32, CCDC57, CCDC6, CCDC74A, CCDC80, CCDC85C, CCDC88C, CCDC89, CCK, CCL2, CCNL2, CD109, CD164, CD24, CD2AP, CD34, CD44, CD74, CD82, CD9, CD96, CDC42BPA, CDC42EP1, CDC42EP2, CDC50A, CDH18, CDH20, CDH24, CDH5, CDH6, CDH8, CDHR1, CDK14, CDK6, CDKN2A, CDKN2B, CEBPD, CELSR1, CELSR2, CELSR3, CEMIP, CENPE, CEP131, CEP152, CFAP92, CFAP97, CHD3, CHDH, CHGA, CHN2, CHPT1, CHRDL1, CHRNA9, CHRNB2, CHST15, CHST2, CHST7, CHSY1, CHSY3, CHTF18, CIART, CIMIP7, CIT, CKB, CLCN2, CLCN3, CLDN11, CLEC2B, CLGN, CLIP1, CLMP, CLN8, CLOCK, CLU, CLVS2, CMKLR1, CMPK2, CNIH2, CNIH3, CNKSR2, CNNM3, CNOT6L, CNTFR, CNTNAP2, CNTNAP3, COCH, COL11A1, COL12A1, COL13A1, COL16A1, COL18A1, COL1A1, COL21A1, COL22A1, COL23A1, COL25A1, COL4A1, COL5A1, COL6A1, COL6A2, COL6A3, COL7A1, COL8A1, COL9A1, COLEC12, COLQ, CORO2B, CPAP, CPD, CPEB4, CPLX2, CPNE8, CPT1A, CRB2, CREBL2, CRIM1, CROT, CRYBA1, CRYBG3, CSDC2, CSGALNACT1, CSGALNACT2, CSMD3, CSNK1G1, CSPG4, CSPG5, CSRNP1, CTDSP2, CTHRC1, CTNNA2, CTNNBIP1, CTSB, CTSC, CTSO, CTXND1, CUX2, CX3CL1, CXCL12, CXCL14, CXCL3, CXCL5, CXCL8, CXCR4, CXXC4, CXXC5, CYB5R2, CYBRD1, CYGB, CYP1B1, CYP26A1, CYP27A1, CYRIA, CYTH2, CYTL1, DAAM2, DCAF6, DCC, DCLK1, DCN, DCX, DDIT4, DDIT4L, DDN, DDR2, DDX60, DDX60L, DENND2A, DENND2B, DENND3, DES, DGKB, DHRS2, DHRS3, DHX58, DIO3, DIPK2A, DIRAS1, DIRAS2, DISP1, DISP3, DKK1, DKK2, DKK3, DLC1, DLEU7, DLG3, DLK1, DLL1, DLL4, DMD, DNA2, DNAI3, DNAJC3, DNMT3A, DOK6, DPF3, DPPA4, DPY19L1, DPYSL3, DPYSL4, DPYSL5, DRC10, DSEL, DST, DSTN, DTNA, DTX3L, DTX4, DUSP16, DUSP26, DUSP6, DYDC2, DYSF, E2F1, E2F2, EBF2, EBF3, ECHDC3, ECM1, ECSCR, EDEM1, EDIL3, EDNRA, EDRF1, EFCC1, EFHD1, EFNB3, EFR3A, EGFLAM, EGR2, EHD2, EHD4, EIF5A2, ELAVL3, ELAVL4, ELF1, ELF4, ELFN1, ELK3, ELMO1, ELMOD1, ELOVL2, EMILIN1, EMILIN2, EML6, EMP1, EMP2, EMP3, EN1, ENG, ENGASE, EPAS1, EPCIP, EPDR1, EPHA5, EPHA7, EPS15, EPS8, EPSTI1, ERBB2, ERC1, ERC2, ERRFI1, ESPL1, ESR1, ESYT2, ETS1, ETV5, ETV6, EVI5, EXOC3L2, EXTL2, EZH1, EZR, F11R, F13A1, FADS3, FAM110B, FAM111B, FAM114A1, FAM120B, FAM131B, FAM13C, FAM167A, FAM171B, FAM181A, FAM184A, FAM193B, FAM20C, FAM227A, FAM241A, FAM3C, FAM43A, FAM81A, FAM91A1, FAR1, FARP1, FAT3, FBF1, FBLIM1, FBLN2, FBLN7, FBXO32, FCGRT, FCHO2, FECH, FERMT1, FGD3, FGD4, FGD6, FGF1, FGF10, FGF13, FGF14, FGFR2, FGFR3, FGFRL1, FGGY, FHL1, FIBCD1, FIBIN, FIGN, FIGNL2, FKBP14, FKBP5, FLNB, FLNC, FLRT2, FLT4, FLVCR2, FMN2, FOS, FOSB, FOSL2, FOXC1, FOXD1, FOXP4, FPR3, FRAS1, FREM1, FREM2, FRMD3, FRMD4A, FRMD6, FRMD7, FRMD8, FRY, FRZB, FURIN, FUT9, FXYD6, FZD8, FZD9, GAA, GAB2, GABRA5, GABRA6, GALNT16, GALNT17, GALNT5, GALNT7, GALNT8, GAMT, GAP43, GAREM2, GAS2, GAS2L3, GAS7, GATA2, GATM, GBP1, GBP2, GBP3, GCNT4, GDAP1, GDAP1L1, GDF10, GDPD2, GEM, GFPT2, GFRA1, GIGYF1, GJA1, GKAP1, GLCE, GLDC, GLT1D1, GLYCTK, GNA14, GNAL, GNAZ, GNB4, GNG12, GNG2, GNPNAT1, GNRH1, GOLGA8A, GOLGA8B, GOLIM4, GPATCH8, GPC2, GPD1L, GPD2, GPM6B, GPR19, GPR37, GPRC5B, GPRIN1, GRAMD2B, GRB14, GREB1, GREB1L, GREM1, GRHL1, GRID2, GRIK2, GRK3, GRM2, GRM3, GRN, GRTP1, GSDMD, GSN, GXYLT1, GXYLT2, H2BC3, H3C3, HACD2, HCN3, HCRTR2, HDAC6, HECA, HECW1, HEG1, HELZ2, HERC5, HERC6, HES4, HES5, HES6, HFM1, HHEX, HHIPL1, HIC1, HIC2, HIPK3, HIVEP2, HIVEP3, HK1, HLA-B, HLA-C, HMCN1, HMOX1, HOOK2, HOOK3, HS3ST1, HS3ST3A1, HS3ST3B1, HSPA12A, HSPA5, HSPB1, HTATIP2, HTRA1, HUNK, ICA1, ICAM1, ID2, ID3, ID4, IER2, IER5, IFFO2, IFI16, IFI27, IFI30, IFI35, IFI44, IFI44L, IFI6, IFIH1, IFIT1, IFIT2, IFIT3, IFIT5, IFITM1, IFNAR1, IGDCC3, IGFBP3, IGFBP5, IGFBP6, IGSF9, IKBKE, IL13RA1, IL15, IL17RD, IL1R1, IL27RA, IL34, IL4R, IL6R, IL6ST, IL7R, ILDR2, INA, INAVA, INHBA, INHBB, INHBE, INPP5J, INSIG1, INSM1, INSYN2B, INTS6L, IQGAP1, IQGAP3, IRF1, IRF2BPL, IRF9, IRS2, IRX1, IRX3, IRX5, ISG15, ISLR, ISLR2, ITGA11, ITGA3, ITGA4, ITGA6, ITGA7, ITGA8, ITGAV, ITGB4, ITIH4, ITPR2, ITPRIP, ITPRIPL1, ITPRIPL2, JAK1, JAM2, JCAD, JMJD7, JPH4, KCNA1, KCNA2, KCNC1, KCNH7, KCNH8, KCNIP1, KCNJ16, KCNJ4, KCNJ6, KCNJ8, KCNK10, KCNK12, KCNMA1, KCNN4, KCNQ2, KCNS3, KCTD12, KDM7A, KDR, KDSR, KHDRBS2, KIAA1217, KIAA1549L, KIAA1614, KIAA1755, KIF17, KIF1A, KIF21A, KIF21B, KIF26A, KIF26B, KIF3B, KIF5A, KIFC2, KIFC3, KIRREL2, KIT, KLC2, KLF10, KLF15, KLF16, KLF6, KLHDC8A, KLHL13, KLHL17, KLHL29, KLHL4, KNTC1, KREMEN1, KRT18, LAMA2, LAMA4, LAMA5, LAMB1, LAMC1, LAMC3, LAMP2, LAMP5, LAPTM4A, LASP1, LASP1NB, LCP1, LDB2, LDLRAD4, LEPR, LFNG, LGALS1, LGALS3, LGALS3BP, LGI1, LGR5, LHFPL2, LHX2, LIFR, LIG1, LIMCH1, LIMS1, LIN28A, LINGO1, LIPE, LITAF, LIX1, LMCD1, LMF1, LMNTD1, LMO3, LNX1, LOX, LOXL1, LOXL2, LPGAT1, LPL, LRATD2, LRCH1, LRIG3, LRP10, LRP2, LRP3, LRP4, LRRC10B, LRRC32, LRRC3B, LRRC4, LRRC45, LRRC4B, LRRC55, LRRC58, LRRC8B, LRRC8C, LRRCC1, LRRFIP1, LRRN1, LRRN3, LSM10, LTBP2, LTBP4, LUM, LY6E, LY6H, LYN, LYNX1, LYPD1, LYRM7, LYSMD3, MAF, MAGEL2, MAGI1, MALT1, MAMDC2, MAMDC4, MAN1A1, MAN2C1, MANBA, MANEAL, MAOA, MAP1A, MAP3K20, MAP3K8, MAP7D3, MAP9, MAPK12, MAPK15, MAPK4, MAPK8IP2, MAPK8IP3, MARVELD1, MAST1, MATCAP1, MATN2, MATN3, MBD2, MBNL1, MBNL2, MBTPS1, MCAM, MCC, MCCC2, MCHR1, MCTP1, MDFIC, ME1, MEF2C, MEGF10, MEGF6, MEOX1, MEOX2, MET, MFSD2A, MGAT4A, MGLL, MGP, MICAL2, MICOS10-NBL1, MIGA2, MIMS2, MINAR1, MINDY2, MITF, MLC1, MLKL, MLLT3, MLPH, MMP10, MMP14, MMP15, MMP16, MMP17, MMP9, MMRN1, MOB3B, MOB3C, MPP7, MRFAP1, MSRA, MST1, MSX1, MSX2, MT2A, MTARC1, MTDH, MTTP, MTURN, MTUS1, MTUS2, MVP, MX1, MXRA5, MYC, MYCL, MYCN, MYEF2, MYH15, MYLIP, MYO16, MYO1E, MYOF, MYOM2, MYORG, MZF1, NAIP, NALCN, NALF2, NAP1L3, NAV2, NBEA, NBPF1, NCAM1, NCAM2, NCAN, NCKAP5, NCOA7, NDNF, NDRG1, NDRG2, NDST3, NDST4, NEBL, NEK7, NELL1, NELL2, NEURL1B, NEUROD1, NEUROD4, NEUROG2, NFIB, NFIX, NFKB1, NGEF, NHLH1, NHLRC1, NHS, NHSL1, NHSL3, NIBAN1, NIBAN2, NINL, NIPA1, NIPSNAP3A, NKAIN1, NKAIN3, NKAIN4, NKD1, NKD2, NLGN1, NLGN4Y, NLN, NLRC5, NOG, NOS2, NOVA1, NOVA2, NPDC1, NPS, NPTX1, NPY, NQO1, NR3C1, NR3C2, NR4A1, NRARP, NRG2, NRIP1, NRN1, NRXN1, NRXN3, NT5DC2, NT5DC3, NT5E, NTM, NTN1, NTN4, NTRK2, NTRK3, NTSR1, NUAK1, NUAK2, NUDC, NUP210, NUP62CL, NUS1, NWD2, NXPE3, NYNRIN, OAF, OAS2, OAS3, OASL, OCSTAMP, OGDH, OLFML1, OLFML2A, OLFML3, OLIG1, OLIG2, OLIG3, ONECUT1, OPRK1, OPTN, OSCAR, OSGIN2, OSMR, OSR1, OSTF1, OSTM1, OXTR, P3H2, P4HA3, PABPC1L, PABPC4L, PACSIN3, PADI2, PADI3, PAG1, PAK6, PAMR1, PAPSS2, PAQR9, PARD3B, PARM1, PARP10, PARP12, PARP14, PARP9, PARVA, PATJ, PAX3, PAXBP1, PCDH1, PCDH10, PCDH15, PCDH20, PCDH7, PCDH8, PCDHA12, PCK2, PCOLCE2, PCSK4, PCYT1B, PDE10A, PDE1C, PDE3A, PDE4B, PDE4D, PDE5A, PDE7A, PDE7B, PDE8A, PDGFA, PDGFC, PDGFD, PDGFRA, PDLIM1, PDLIM4, PDP1, PDP2, PDZD4, PDZRN3, PDZRN4, PEDS1, PELI1, PEX1, PGAP4, PGBD5, PGCKA1, PGF, PGGHG, PGM2L1, PHACTR2, PHF21B, PHLDA1, PHLDA2, PI15, PI4KA, PID1, PIEZO1, PIEZO2, PIK3C2B, PIK3R1, PIP5K1B, PIPOX, PITPNM2, PITPNM3, PKDCC, PKIA, PKN3, PKNOX1, PKP2, PLA2G12A, PLA2R1, PLAT, PLAU, PLAUR, PLCB1, PLCB2, PLCB4, PLCD1, PLCD4, PLCH1, PLD1, PLD6, PLEKHA4, PLEKHA7, PLEKHG1, PLEKHG3, PLEKHG4B, PLEKHH1, PLEKHH2, PLOD2, PLP1, PLPP3, PLPPR1, PLPPR3, PLSCR1, PLXNA1, PLXNA2, PLXNA4, PLXNB1, PLXNC1, PMEL, PMEPA1, PMP22, PNISR, PNKD, PNMA3, PODXL, PODXL2, POLE, POLR3G, POPDC1, POSTN, POU2F1, POU3F2, PPARGC1B, PPFIBP1, PPIC, PPL, PPM1L, PPP1R17, PPP1R1A, PPP1R26, PPP1R3B, PPP1R3C, PPP1R9A, PPP3CA, PPP3R1, PPTC7, PRAG1, PRAME, PRELID3A, PRICKLE2, PRICKLE4, PRKAA2, PRKAR2A, PRKAR2B, PRKCB, PRKCE, PRKCH, PRNP, PROCR, PROM1, PROX1, PRRT2, PRRX1, PRRX2, PRSS12, PRSS35, PRTG, PSD, PSD3, PSD4, PSMB10, PTAR1, PTEN, PTER, PTGFR, PTGIS, PTGS1, PTH1R, PTK2, PTPN14, PTPN5, PTPRE, PTPRG, PTPRM, PTPRN2, PTPRU, PTPRZ1, PXDNL, PXMP4, QRFPR, QRICH2, QSER1, RAB11FIP4, RAB11FIP5, RAB22A, RAB30, RAB31, RAB32, RAB33A, RAB3B, RAB3C, RAC1, RADX, RAG1, RALA, RALB, RALGAPA2, RANBP17, RAP1GAP2, RAP2B, RAPGEF3, RAPGEF4, RAPGEF5, RAPH1, RARA, RARG, RASD1, RASGRF2, RASSF10, RASSF2, RASSF3, RBM38, RBM43, RCAN1, RCOR2, RDX, RECQL4, REEP1, REEP5, RELB, RELL1, RELT, RFTN1, RFX2, RFX4, RGCC, RGL1, RGMA, RGS17, RGS20, RGS4, RGS6, RHBDF2, RHBDL3, RHOJ, RHOU, RHPN1, RIGI, RIMS1, RIMS2, RIMS3, RIN2, RINT1, RITA1, RND1, RND2, RND3, RNF103, RNF112, RNF157, RNF175, RNF182, RNF19A, RNF213, RNF217, RNFT2, ROR1, RORA, RPE65, RPL27A, RPRM, RPS16, RPS6KA1, RPS6KA3, RPS6KA6, RPS6KL1, RRAGA, RRAGD, RRBP1, RRM2, RSAD2, RSU1, RTKN2, RTN1, RTN4R, RTN4RL1, RYBP, S100A16, S100A6, S100B, S1PR1, SALL1, SALL2, SALL4, SAMD10, SAMD4A, SAMD5, SAMD9, SAMD9L, SAMHD1, SAPCD2, SASH1, SATB2, SBK1, SCARA3, SCARA5, SCARB1, SCARB2, SCG2, SCG3, SCML1, SCML2, SCN2A, SCN8A, SCN9A, SCNN1D, SCUBE3, SDC1, SDC3, SDC4, SDCBP, SEC16B, SEC24D, SEC31B, SEL1L3, SELENOI, SELENOP, SEMA3C, SEMA3D, SEMA3E, SEMA5A, SEMA5B, SEMA6B, SEMA6D, SEPTIN11, SEPTIN3, SEPTIN9, SERPINB6, SERPINE1, SERPINE2, SERPINF1, SESN3, SETD7, SEZ6L, SFRP2, SFXN3, SGCB, SGK1, SGPP1, SGSM2, SH2B3, SH3BGRL, SH3BP5, SH3GL2, SH3KBP1, SH3PXD2A, SH3RF3, SH3TC1, SH3TC2, SHB, SHFL, SHISA2, SHISA9, SHISAL1, SHLD2, SHROOM2, SIK1, SIM1, SIX1, SIX4, SKIDA1, SLC12A7, SLC13A4, SLC15A2, SLC16A10, SLC18A3, SLC1A3, SLC1A4, SLC22A23, SLC25A18, SLC25A29, SLC25A43, SLC25A45, SLC29A4, SLC2A3, SLC35F3, SLC35F5, SLC38A5, SLC38A6, SLC44A5, SLC4A8, SLC6A15, SLC7A1, SLC7A11, SLC7A14, SLC7A3, SLC7A5, SLC7A7, SLC7A8, SLC8A3, SLCO2B1, SLCO3A1, SLCO4A1, SLFN5, SLITRK1, SLK, SMAD7, SMARCA2, SMIM13, SMIM3, SMOC1, SMOC2, SMPD3, SNAI2, SNCAIP, SNRK, SNX9, SOHLH2, SORBS1, SORCS2, SOSTDC1, SOWAHB, SOX1, SOX13, SOX21, SOX3, SOX8, SOX9, SP110, SP140L, SP9, SPATA6, SPATC1L, SPECC1, SPHK1, SPOCD1, SPOCK1, SPR, SPRY4, SPTLC3, SRCIN1, SRPX, SRPX2, SRSF12, SSH1, SSPN, SSUH2, SSX2IP, ST18, ST6GAL1, ST6GAL2, ST6GALNAC5, ST8SIA2, STARD8, STAT1, STC1, STC2, STEAP3, STK10, STK17B, STK26, STK32B, STMN2, STOM, STOML3, STOX1, STOX2, STRA6, STRIP2, STXBP5, SULF1, SULF2, SULT1A1, SVEP1, SVIL, SWAP70, SYBU, SYCP2L, SYDE2, SYNDIG1, SYNE3, SYNGR1, SYNM, SYP, SYPL1, SYT1, SYT11, SYT12, SYT4, SYT6, SYTL5, TAF7L, TAFA2, TAGLN2, TAGLN3, TANC1, TAPBP, TBC1D4, TDRD7, TDRKH, TEAD3, TEKT2, TENM1, TENM2, TENT5A, TENT5C, TERT, TES, TFAP2B, TFDP2, TFEC, TGFB1I1, TGFB3, TGFBI, TGFBR2, TGM2, TH, THBS2, THEM4, THSD4, THUMPD2, TIGD3, TIMP2, TKTL1, TLL2, TLR3, TLR6, TM4SF18, TM9SF3, TMBIM1, TMCC3, TMCO4, TMEFF1, TMEFF2, TMEM106B, TMEM108, TMEM119, TMEM121B, TMEM132B, TMEM145, TMEM151B, TMEM154, TMEM158, TMEM163, TMEM169, TMEM170B, TMEM178B, TMEM185B, TMEM200A, TMEM229A, TMEM263, TMEM35A, TMEM47, TMEM64, TMEM74B, TMEM87B, TMEM88, TMOD3, TMSB4Y, TMTC2, TMTC3, TNC, TNFAIP2, TNFRSF10D, TNFRSF11A, TNFRSF11B, TNFRSF14, TNFRSF1A, TNFRSF1B, TNFRSF21, TNFRSF8, TNKS2, TNS1, TNS2, TNS3, TOM1L2, TOX3, TPCN1, TPD52, TPD52L1, TRADD, TRAF5, TRAK2, TRAM2, TRANK1, TRHDE, TRIB2, TRIM14, TRIM21, TRIM22, TRIM25, TRIM34, TRIM38, TRIM44, TRIM45, TRIM47, TRIM48, TRIM56, TRIM71, TRPC4, TRPM4, TRPS1, TRPV2, TSC22D2, TSGA10IP, TSHZ1, TSHZ2, TSLIG3A, TSPAN11, TSPAN13, TSPAN18, TSPAN2, TSPAN33, TSPAN5, TSPAN9, TSPO, TSPOAP1, TTYH1, TTYH3, TUBGCP6, UACA, UBA7, UBASH3B, UBE2H, UBE2K, UGCG, UHMK1, UNC119, UNC13A, UNC13B, UNC5B, UNC5C, UNC5D, UNC80, USF3, USP13, USP18, USP44, USP49, USP54, UST, VANGL2, VASH2, VAT1, VAV3, VCPIP1, VDR, VGLL3, VIPR1, VLDLR, VPS13C, VPS13D, VWCE, VXN, WASF2, WBP1L, WDFY3, WDR49, WDR62, WDR86, WDR90, WFIKKN1, WIPF1, WNK2, WNT2B, WNT7A, WNT8B, WSB1, WSCD2, WWTR1, XAF1, YBX3, YWHAB, ZBTB16, ZBTB39, ZBTB8B, ZC3H12C, ZC3HAV1, ZCCHC24, ZDHHC2, ZDHHC22, ZFHX3, ZFHX4, ZFP36L2, ZFPM2, ZFYVE28, ZGLP1, ZIC1, ZIC2, ZIC3, ZIC4, ZIC5, ZMAT3, ZNF148, ZNF300, ZNF331, ZNF385D, ZNF415, ZNF418, ZNF423, ZNF436, ZNF488, ZNF525, ZNF600, ZNF770, ZNFX1, ZSCAN12, ZSCAN16, ZSWIM5, ZSWIM6, ZYX

Column: pnas.1920521117.sd01.xlsx-Sheet1-gene_short_name
Genes (1091): ABCA1, ABCA7, ABCA8, ABHD17C, ACKR3, ACOT11, ACSL1, ACSL3, ACSS3, ACTC1, ACTG2, ADAM19, ADAMTS14, ADAMTS15, ADAMTS16, ADAMTS20, ADAMTS3, ADAMTS4, ADAMTS6, ADAMTS9, ADAMTSL1, ADAP1, ADCY7, ADCYAP1R1, ADD3, ADGRA2, ADGRE5, ADGRL4, ADGRV1, ADM, ADORA2B, AFAP1L2, AFF3, AHNAK, AHNAK2, AHR, AJAP1, AK4, AKAP7, ALCAM, ALDH1A3, ALDH1L2, ALK, ALPK1, ALPK2, AMIGO2, AMOTL1, ANKRD1, ANKRD44, ANO1, ANO2, ANO4, ANXA1, ANXA2, ANXA4, APC2, APCDD1, APH1B, APLN, APLP1, APOL4, APOLD1, APPL1, AQP1, ARHGAP18, ARHGAP26, ARHGAP28, ARHGAP29, ARHGAP31, ARHGEF16, ARHGEF17, ARHGEF4, ARHGEF6, ARID3B, ARK2C, ARL4A, ARPP21, ARRDC2, ARRDC4, ARSD, ARSJ, ASPNAT, ASS1, ASTN1, ASTN2, ATCAY, ATOH8, ATP1A2, ATP1B2, ATP2B1, ATP8A1, AVPR1A, B3GNT7, B4GALNT3, BAHCC1, BCAM, BCL11A, BHLHE40, BICC1, BIK, BMF, BMP2, BMP3, BMP5, BMPR2, BMX, BNC2, BOC, BOK, BRINP1, BRSK2, BST2, BTBD17, BTN3A3, C11orf87, C1QTNF3, C1orf226, C2CD4C, C2orf72, CA12, CACNA1H, CACNA2D1, CACNG4, CACNG7, CALB1, CALB2, CALCR, CALHM2, CAMK1D, CAMK2N1, CAMKV, CAT, CAV1, CAVIN1, CAVIN2, CBARP, CBR3, CCDC177, CCDC3, CCDC80, CCDC81, CCL2, CCNA1, CD164, CD24, CD2AP, CD302, CD44, CD55, CD82, CD9, CDH11, CDH13, CDH18, CDH20, CDH5, CDH8, CDHR1, CDK6, CDKN1C, CDS1, CEBPA, CEBPB, CEBPD, CELF3, CELF5, CELSR2, CELSR3, CEP170B, CFAP97, CHAC1, CHGA, CHODL, CHRD, CHRDL1, CHST15, CHST2, CHST3, CHST7, CHSY1, CHSY3, CLDN11, CLDN5, CLMP, CLU, CLVS2, CMKLR1, CNTFR, CNTN3, CNTNAP2, CNTNAP3, COL11A1, COL12A1, COL13A1, COL14A1, COL16A1, COL17A1, COL1A1, COL1A2, COL22A1, COL23A1, COL25A1, COL4A1, COL8A1, COLGALT2, CORO2B, CP, CPT1A, CRACDL, CREB3L1, CRIM1, CRMP1, CRTAP, CSPG4, CSRNP1, CUX2, CXCL12, CXCL14, CXCR4, CXXC5, CYBRD1, CYGB, CYP1B1, CYP27C1, CYP39A1, CYRIA, CYTL1, DAB1, DACH1, DAPK1, DCLK1, DCN, DCT, DDR2, DES, DIO3, DIPK1A, DIPK2A, DIRAS2, DKK1, DKK2, DKK3, DLC1, DLGAP1, DLL1, DMD, DMRTA1, DNAJC3, DOCK10, DOCK3, DPF3, DPP4, DPPA4, DPYD, DRP2, DSC2, DSCAM, DSCAML1, DSE, DSEL, DTNA, DTX4, DUSP2, DUSP23, DUSP6, DYRK1B, DYSF, EBF2, EBF3, EDN1, EEF1A2, EFEMP1, EFHD1, EFNA2, EFNA3, EFNB3, EGFLAM, EHD2, EHD4, EIF5A2, ELAVL3, ELFN1, EMB, EMILIN2, EMP1, EMP3, EMX2, ENDOD1, ENG, ENTREP2, EPAS1, EPB41L3, EPDR1, EPHA5, EPHA7, EPHB1, EPS8L1, ERBB2, ERRFI1, ETS1, EYA4, F11R, F13A1, FABP7, FAM114A1, FAM171B, FAM181B, FAM43A, FAM91A1, FAT3, FBLN2, FBN3, FER1L6, FERMT1, FGD3, FGF10, FGF12, FGFR3, FGFRL1, FHDC1, FHL1, FIBIN, FIGN, FIGNL2, FLNC, FLRT2, FMN2, FOSB, FOSL2, FOXC1, FOXD1, FOXL2, FOXN2, FOXS1, FRAS1, FREM2, FRMD6, FRY, FRZB, FZD2, FZD8, G0S2, GABBR2, GABRA5, GABRB2, GADD45G, GAL, GAREM2, GAS2, GAS7, GBGT1, GCNT1, GCNT4, GDF10, GDF15, GFRA2, GJA1, GLB1L2, GLCE, GLI2, GLI3, GMIP, GMPR, GNAO1, GPC2, GPC3, GPC4, GPD1L, GPD2, GPR158, GPR180, GPR19, GPR37, GPRC5C, GPRIN2, GREB1, GRIA4, GRID1, GRID2, GRIN2B, GRK3, GRM2, GRPEL2, GSN, GXYLT1, GXYLT2, GYG1, H2AJ, HAPLN1, HCN4, HECTD4, HECW1, HEG1, HELZ2, HERPUD1, HES5, HES7, HEY1, HEY2, HGD, HHEX, HIC1, HIC2, HID1, HIPK2, HMOX1, HRH1, HS3ST1, HS3ST3A1, HS3ST3B1, HSPA12A, HSPA1B, HSPB1, HTRA1, HUNK, ICAM1, IER5, IFFO2, IFI35, IFI44, IFI44L, IFIT3, IFITM1, IGDCC3, IGF2BP1, IGFBP3, IGFBP5, IGLON5, IGSF21, IGSF9, IKBKE, IKZF1, IL13RA1, IL13RA2, IL17RD, IL1RAP, INAVA, INHBB, INHBE, INKA1, INPP5J, INSIG1, INSR, INSYN2B, IQGAP1, IQGAP2, IRF1, IRS4, IRX1, ISLR2, ITGA11, ITGA4, ITGA6, ITGB3, ITGB4, ITPR1, ITPR3, JCAD, JDP2, JPH1, JPH4, KANK1, KANK4, KCNAB2, KCNC1, KCNF1, KCNIP1, KCNJ16, KCNJ4, KCNJ6, KCNK1, KCNK5, KCNN1, KCNN2, KCNN3, KCNN4, KCNQ2, KCTD12, KDM6B, KDR, KDSR, KHDRBS2, KIAA1614, KIAA1755, KIF1A, KIF21B, KIF26A, KIF26B, KIF5A, KIRREL2, KIRREL3, KITLG, KLF10, KLF6, KLHL14, KLHL4, KNDC1, L1CAM, LAMA2, LAMB3, LAMC3, LAMP5, LANCL3, LDB2, LDLRAD4, LGALS1, LGALS3, LGR4, LHFPL2, LHX2, LIFR, LIN28A, LIN28B, LINGO1, LIPG, LITAF, LMF1, LMO3, LONRF2, LOX, LPAR3, LPGAT1, LPL, LRATD2, LRP4, LRRC10B, LRRC32, LRRC58, LRRC8B, LRRN1, LSAMP, LTBP2, LTBP4, LUM, LYN, MAF, MAFB, MAGEL2, MALT1, MAML2, MAML3, MAMLD1, MAN1A1, MANEAL, MAOA, MAP3K4, MAP3K8, MAPK11, MARK4, MAST1, MATN2, MATN3, MBLAC2, MBNL1, MBOAT1, MC5R, MCAM, MCHR1, ME1, MEF2C, MEGF6, MEIS3, MEOX1, MESP1, METTL8, MFSD6, MGAT4A, MGAT5, MGP, MICAL2, MIDN, MINDY2, MITF, MKX, MLC1, MLLT3, MME, MMP14, MN1, MOB3B, MPP2, MPZ, MS4A8, MSRA, MSX1, MSX2, MT3, MTDH, MTSS1, MTUS1, MVP, MYL11, MYO10, NAP1L3, NAV2, NAV3, NCALD, NCAN, NCKAP5, NCOA7, NDN, NDNF, NECAB1, NEFL, NEFM, NELL1, NEURL1B, NEUROD4, NFAM1, NFASC, NFIA, NFIB, NFIC, NFIX, NGEF, NGFR, NHLRC1, NHSL3, NIBAN1, NIBAN2, NID2, NIPAL2, NIPSNAP3A, NKAIN1, NKD1, NKD2, NLGN1, NLGN2, NLRP2, NOS2, NOVA1, NOVA2, NPAS3, NPNT, NPS, NPTX2, NR3C1, NR4A3, NRARP, NRGN, NRN1, NRXN1, NT5DC2, NT5DC3, NT5E, NTN1, NTRK2, NUAK1, NUPR1, NWD2, OAS3, OCIAD2, OLFM1, OLFML2A, OLFML3, OLIG3, ONECUT1, OPCML, OPRD1, OPRK1, OPTN, OSMR, OXTR, P3H2, PABPC4L, PABPC5, PAG1, PALM, PALMD, PAMR1, PAPPA, PAPSS2, PAQR8, PARM1, PARP8, PATJ, PAX3, PBX1, PCBP3, PCDH1, PCDH10, PCDH12, PCDH18, PCDH20, PCDH7, PCDH8, PCDHB11, PCDHB15, PCDHB2, PCOLCE2, PCSK1N, PDE1B, PDE1C, PDE2A, PDE3A, PDE4B, PDE7B, PDGFB, PDGFD, PDGFRA, PDK1, PDLIM1, PDP1, PDZD4, PDZRN4, PERP, PGM5, PHACTR2, PHLDA1, PHLDA2, PI15, PIANP, PID1, PIEZO1, PIK3C2B, PIPOX, PKDCC, PLAGL2, PLAU, PLCB1, PLCB4, PLCH1, PLD1, PLEKHA1, PLEKHA7, PLEKHD1, PLEKHG2, PLEKHH1, PLLP, PLP1, PLPPR1, PLPPR3, PLXDC2, PLXNA1, PLXNA4, PLXNC1, PMAIP1, PMEL, PMEPA1, PMP22, PNMA2, PODXL, POLR3G, POSTN, POU3F1, POU3F2, POU3F4, PPARGC1B, PPM1L, PPP1R14C, PPP1R17, PPP1R1A, PPP1R3B, PPP3CA, PRAG1, PRKCD, PRKCE, PRKCH, PRMT8, PRNP, PROCR, PRR12, PRR16, PRSS12, PRTG, PSD, PSD4, PTGS1, PTPN18, PTPRG, PTPRK, PTPRU, PYROXD2, QRFPR, RAB11FIP1, RAB11FIP5, RAB27B, RAB3B, RAB42, RAI2, RALYL, RAMP1, RAP1GAP, RAPGEF4, RAPGEF5, RAPH1, RARG, RASD1, RASEF, RASGRF2, RASSF10, RASSF3, RASSF5, RCAN3, REEP1, REEP6, RELL1, RET, RFTN1, RGMA, RGS10, RGS16, RHBDF2, RHBDL3, RHOJ, RIMS3, RIMS4, RINL, RND1, RNF157, RNF220, RNF44, RPH3A, RPRM, RPS6KA3, RPS6KL1, RTN1, RUNX1, S100A11, S100B, SALL1, SALL2, SALL4, SAMD5, SAMD9, SATB1, SATB2, SBK1, SCG2, SCML2, SCN8A, SCUBE1, SEL1L3, SELENOP, SEMA3B, SEMA3C, SEMA3G, SEMA6A, SEMA6B, SEMA6C, SEMA6D, SEPTIN3, SEPTIN9, SERINC5, SERPINB6, SERPINE1, SERPINF1, SERTM1, SFRP1, SFRP4, SFXN3, SGPP1, SH3BP1, SH3GL2, SH3GL3, SH3KBP1, SH3RF1, SH3RF3, SHB, SHC2, SHF, SHISA3, SHLD2, SHOX2, SHROOM2, SIK1, SIRPA, SIX2, SKIDA1, SLC12A7, SLC13A4, SLC15A2, SLC16A7, SLC18A3, SLC1A3, SLC25A18, SLC25A43, SLC26A2, SLC29A4, SLC2A13, SLC35F3, SLC35G2, SLC47A1, SLC4A8, SLC6A9, SLC7A11, SLC7A2, SLC7A8, SLC8A3, SLCO2B1, SLCO4A1, SLCO5A1, SLFN11, SLITRK1, SLITRK3, SLITRK4, SMAD9, SMARCD2, SMIM13, SMIM3, SMOC1, SMOC2, SNAI2, SNTB1, SORCS2, SOWAHC, SOX13, SOX21, SOX3, SOX4, SOX8, SP6, SPATA6, SPOCK1, SPOCK2, SPON1, SPRY4, SPSB4, SRCIN1, SRD5A3, SRPX, SRPX2, SSUH2, ST3GAL5, ST8SIA1, ST8SIA2, STAC, STAC2, STC1, STC2, STEAP1B, STEAP3, STIM2, STK17B, STK26, STK32B, STOM, STOML3, STOX2, STX3, STXBP5L, SUFU, SULF2, SUSD5, SWAP70, SYNE3, SYNGR1, SYNGR3, SYNM, SYNPO, SYT1, SYT2, SYT6, TAFA2, TAGLN2, TANC2, TBX1, TBX2, TEAD3, TEK, TENM1, TENM4, TENT5A, TERT, TESC, TEX264, TF, TGFB2, TGFBI, TGFBR2, THBS2, THEM4, THSD4, TIAM2, TKTL1, TLX3, TM4SF1, TM4SF18, TMBIM1, TMCC3, TMEFF2, TMEM132D, TMEM151B, TMEM154, TMEM169, TMEM229A, TMEM255A, TMEM35A, TMEM37, TMEM64, TMEM65, TMEM87B, TMEM88, TMT1A, TMTC2, TMTC3, TNC, TNFAIP2, TNFAIP3, TNFRSF11B, TNFRSF12A, TNFRSF19, TNFRSF1B, TNFRSF8, TNFSF12, TPCN1, TPD52L1, TRADD, TRAF5, TRAK2, TRAM2, TRANK1, TRIL, TRIM14, TRIM36, TRIM47, TRIM71, TRPA1, TRPS1, TSHZ1, TSPAN5, TSPAN7, TSPO, TSPOAP1, TTYH1, TWIST1, TXLNB, UBA7, UBASH3B, UGT8, UHMK1, ULBP3, UNC13A, UNC5A, UNC5B, UNC5C, UNC80, USP44, UST, VANGL2, VASH2, VAT1L, VAV3, VCAM1, VEGFC, VGLL3, VMO1, VWA1, VWCE, VXN, WFIKKN1, WIPF1, WNK2, WNT3A, WNT7A, WNT8B, WSCD2, XYLT1, YES1, ZBTB16, ZBTB46, ZBTB7C, ZC3H12B, ZCCHC24, ZDHHC23, ZFHX2, ZFHX3, ZFHX4, ZFP36L1, ZIC1, ZIC3, ZIC4, ZMAT3, ZMIZ2, ZNF347, ZNF433, ZNF436, ZNF439, ZNF462, ZNF488, ZNF516, ZNF681, ZNF69, ZNF697, ZNF703, ZNF804A, ZNF844, ZNF883, ZSWIM4, ZSWIM5, ZSWIM6
